Paper: PMC11621074
Source: Rummagene, which extracts columns of genes from supplementary tables. Genes are given as human symbols even where the study used another organism, and not in the table's order.

Column: fnagi-16-1476913.nxml-Table_1-Unnamed_2
Genes (12): STAT6 C3 SLC9A1 USP10 HDAC3 MBL2 VDR TREM2 ARRB2 CCL2 SLC12A2 PKM
